Paper: PMC11879102 (part 2 of 2)
Source: Rummagene, which extracts columns of genes from supplementary tables. Genes are given as human symbols even where the study used another organism, and not in the table's order.

Column: supplementary_table_2_bbaf078.xlsx-Therapeutic_targets-The_potential_therapeutic_targets_of_XKA_for_treating_type_2_diabetes
Genes (720): AAK1, ABCA1, ABCA7, ABCC4, ABL2, ACLY, ACSL4, ACVR1, ACY1, ADAR, ADARB2, ADGRF5, ADGRG5, ADRA2A, AFF4, AFP, AHCY, AIFM1, AK2, AKAP1, AKAP13, AKAP8L, AKR1A1, AKT2, ALDH1A3, AMHR2, ANP32E, ANPEP, ANXA5, ANXA9, APC, APCS, APEX1, AQP9, AR, ARF6, ARFRP1, ARHGAP24, ARHGAP26, ARHGEF5, ARL1, ARL17A, ARPC1A, ARRDC5, ASMTL, ASPHD1, ATG16L1, ATG7, ATP1A2, ATP1A3, ATP1A4, ATP1B1, ATP1B3, ATP1B4, ATP2A2, ATP5IF1, ATP6AP1, ATP6V1A, ATP9B, ATR, ATXN7L2, AURKAIP1, B4GALNT1, BCKDHA, BCL7C, BCLAF1, BEND3, BEST1, BHLHE40, BID, BLM, BMF, BMPR1B, BRD2, BRD8, BRF2, BTG1, BTK, BUD31, C1QB, C3orf62, C5orf58, CABIN1, CAD, CALCR, CALM2, CALU, CALY, CAMK2B, CAMK2G, CAND2, CANX, CAPSL, CASK, CASP8, CAT, CCDC116, CCL20, CCNA1, CD70, CD83, CDC25A, CDC37, CDC45, CDK11B, CDK19, CDX2, CEBPB, CERK, CERS3, CERS6, CES2, CFHR5, CGAS, CHRAC1, CIITA, CIMAP1C, CLCF1, CLDN11, CLEC7A, CLIC3, CLOCK, CMTM7, COL4A4, COMMD7, COQ6, COX6C, COXFA4, CP, CPD, CPSF4, CR2, CRHR1, CRIP2, CRKL, CRTAP, CSF3R, CTDSP1, CTRB1, CXADR, CYB561D1, DALRD3, DAPK1, DBH, DBI, DDB1, DDOST, DDX49, DEFB4A, DGKE, DIPK1A, DLGAP5, DLX1, DLX2, DLX6, DMBT1, DMRT1, DOCK7, DPEP3, DR1, DRC8, DRD4, DROSHA, DSCAML1, DSE, DUOX2, DUOXA1, DUSP1, E2F3, E2F5, ECD, EDN1, EEF2, EFHC1, EIF4A2, EIF4E3, EIF4G1, ELF4, ELK4, ELL3, EMP1, ENTPD1, EPB41L2, EPHA6, ERBB3, ERCC6L, ERI1, ERMAP, ERN2, ERO1A, ESRRA, EVI2A, EVL, F7, FADS1, FADS3, FANCL, FBLIM1, FBXL4, FBXO28, FBXO7, FBXW7, FCN1, FEZ2, FFAR1, FGB, FJX1, FKBP4, FOXA3, FOXP1, FOXQ1, FRAT2, FRMD6, FRS2, FST, FTL, FURIN, FUS, FUT2, FXR2, FXYD2, FZD7, G0S2, G6PD, GABRA4, GABRG3, GABRP, GAMT, GATAD1, GDI1, GEMIN2, GET3, GGH, GGPS1, GHR, GHSR, GLI1, GLI2, GLI3, GLIPR1, GLP1R, GLTP, GNE, GP6, GP9, GPD1, GPR101, GPR152, GPR153, GPR35, GPR78, GPRC5C, GPX7, GRIK2, GRK1, GRM3, GRM4, GRN, GSS, GSTA3, GTF3C2, GUK1, H6PD, HCAR2, HCFC2, HEPACAM, HIF3A, HIPK1, HK2, HK3, HLA-DMB, HLA-DQA2, HMGB1, HMGB2, HOXA5, HOXB5, HPS1, HRAS, HSD11B2, HSD17B7, HSP90AB1, HYAL1, IARS1, ICAM1, ICMT, IDI2, IFI27, IFNAR2, IFNL3, IGF1R, IGF2R, IGFN1, IL17RA, IL18, IL2RA, IL2RG, IL33R, IL4R, ING3, INPP5A, IQGAP1, IRF3, IRF4, IRF5, ITFG1, ITGA2, ITLN1, ITSN1, JADE1, JMJD7-PLA2G4B, JPT2, JUP, KANSL1, KCNE4, KCNK1, KCNMB2, KCNS2, KDM4E, KDM5A, KDM6A, KIF21A, KIF2C, KIF3A, KIRREL1, KLHL34, KMT2D, KMT5C, KPNA7, KRAS, LARS1, LATS2, LEP, LMCD1, LMNA, LPXN, LRRC4C, LRRC8C, LSM6, LSM7, LSP1, LZTS3, MAFF, MAGEA9, MAGED1, MAMLD1, MAP2K3, MAP2K4, MAP3K11, MAP3K5, MAPK4, MAPKAP1, MBD6, MBNL1, MC4R, MED12, MERTK, MLKL, MMP19, MMP7, MNAT1, MOCOS, MPI, MPV17, MPZL2, MRGPRX1, MS4A2, MSH6, MSMO1, MTA2, MTMR3, MTOR, MVP, MXI1, MYBL2, MYC, MZB1, NANOG, NBPF15, NCBP1, NCBP2, NCBP2AS2, NCKAP1L, NEK11, NEK5, NEK7, NFYB, NICN1, NIFK, NIM1K, NIPBL, NLRC3, NLRP3, NME9, NOBOX, NOX1, NOX3, NPC1, NPRL2, NPSR1, NR0B1, NR0B2, NRBP2, NRG1, NRIP1, NRK, NTRK2, NUAK2, NUCKS1, NUDT6, NUMA1, NUP54, NUP93, OAZ2, OGFOD1, OGT, OLIG3, OPRD1, OPRL1, OR10Z1, OR2G6, ORM1, ORMDL2, ORMDL3, OSM, OTC, P2RY11, P2RY6, PABPC1, PAK4, PARP4, PBX2, PCLO, PCNA, PCSK7, PDCD10, PDCD1LG2, PDE6A, PDGFC, PDHA1, PDK3, PDXP, PFDN2, PGBD1, PGRMC1, PHF2, PHGDH, PHLDA1, PHYH, PIAS2, PIK3CA, PIK3CB, PIK3CG, PIK3R4, PILRB, PKLR, PLEKHG3, PLK3, PMF1, PMM2, PMVK, PNKD, PNPLA3, POLE3, POLR2A, POLR3C, POLRMT, PPARG, PPIB, PPIP5K2, PPP1CA, PPP1CC, PPP2CA, PPP2R3A, PPP3R1, PPT1, PRAF2, PRAG1, PREX2, PRKACB, PRKRA, PRMT5, PRPF6, PRPS1L1, PRSS2, PRSS8, PSAP, PSEN1, PSMB1, PSMB10, PSMB5, PSMB9, PSME1, PTMS, PTPN14, PTPN2, PTPN5, PYGL, QKI, QRSL1, RAB3GAP1, RAD50, RAI2, RALA, RAP1GDS1, RASGEF1B, RASGRP3, RASSF5, RBFOX2, RBM8A, RBP1, RCOR3, RETREG3, RFXAP, RGS8, RHOA, RIPK4, RLBP1, RNASEL, RNF145, RPF1, RPL10L, RPL11, RPL13A, RPL15, RPL19, RPL23, RPL23A, RPL26L1, RPL3, RPL37, RPL37A, RPL7, RPL8, RPS15A, RPS2, RPS3, RPS6KA1, RPS6KA5, RPS9, RRM2, RRP12, RSL24D1, RSU1, RTN2, RUNX2, RUVBL2, S100A12, S100A2, S100B, SAP18, SAP30, SATB1, SERPINB2, SET, SF3B1, SFTPD, SH3BGRL2, SHANK3, SHC1, SIK2, SIM2, SIPA1L1, SIRPB2, SIRT2, SIRT6, SIT1, SKAP2, SLAMF1, SLC15A1, SLC25A1, SLC25A6, SLC29A1, SLC32A1, SLC39A14, SLC47A1, SLC5A1, SLC5A11, SLC6A13, SLFN12L, SLIRP, SLK, SMAD4, SMAD7, SMARCA2, SMARCD2, SMOX, SNAPC1, SNAPC4, SNRPA1, SNRPD1, SNU13, SOAT1, SOD1, SOD2, SORBS2, SP2, SPAAR, SPAG7, SPIC, SPR, SRGN, SRRT, SRSF8, SS18L1, SSB, ST3GAL5, ST6GALNAC1, STAB1, STAT1, STIL, STK16, STK3, STK33, STMN1, STX1B, SYN2, SYNE2, SYPL2, TAAR1, TACC3, TADA1, TAOK2, TARS1, TASP1, TBX21, TCEAL3, TCF12, TCF7, TCN2, TDG, TEX2, TFAP4, TGIF2LY, THADA, TK1, TLE1, TLE3, TLK2, TLR5, TLR7, TNFRSF10B, TNFRSF12A, TNFRSF17, TNFRSF19, TNP1, TOP2A, TP53RK, TPM3, TPM4, TPR, TRAF1, TRAPPC13, TRERF1, TRIM29, TRIO, TRPA1, TSN, TSPAN14, TSSK3, TTC3, TUBA1B, TUBA8, TWIST1, UBA1, UBC, UBL5, UCN2, USP1, USP16, USP2, VAV3, VDAC2, VEGFB, VEGFD, VPS45, VRK1, VSIG10, VTI1A, WARS2, WASHC5, WDFY4, WDR37, WDR4, WIPF2, WNT1, WNT3, WWOX, XRN1, YBX1, YES1, ZBTB16, ZFP2, ZFX, ZMAT3, ZMYND11, ZNF133, ZNF136, ZNF140, ZNF18, ZNF195, ZNF202, ZNF257, ZNF263, ZNF318, ZNF350, ZNF354A, ZNF367, ZNF385A, ZNF385B, ZNF449, ZNF569, ZNF572, ZNF611, ZNF668, ZNF671, ZNF684, ZNF80, ZNF83, ZNF831, ZXDC

Column: supplementary_table_5_bbaf078.xlsx-direct_targets-Supplementary_table_5_Direct_and_indirect_targets_of_XKA_for_treating_type_2_diabetes
Genes (420): AAK1, ABCA1, ABCA7, ABCC4, ACLY, ACSL4, ACVR1, ACY1, ADAR, ADARB2, ADGRF5, ADGRG5, ADRA2A, AFF4, AFP, AHCY, AIFM1, AKAP1, AKAP13, AKAP8L, AKT2, ANPEP, ANXA5, APC, APEX1, AR, ARHGAP24, ARHGAP26, ARHGEF5, ARPC1A, ASMTL, ATG16L1, ATG7, ATP1A2, ATP1A3, ATP1A4, ATP1B3, ATP2A2, ATP6V1A, ATP9B, ATR, ATXN7L2, B4GALNT1, BCKDHA, BCLAF1, BEND3, BEST1, BHLHE40, BLM, BMPR1B, BRD2, BRD8, BTK, CABIN1, CAD, CALCR, CALU, CAMK2G, CAND2, CASK, CAT, CCDC116, CCNA1, CD83, CDC25A, CDC37, CDC45, CDK11B, CDK19, CEBPB, CERK, CERS3, CERS6, CES2, CFHR5, CGAS, CIITA, CLOCK, COL4A4, CP, CPD, CR2, CRTAP, CSF3R, CTRB1, DALRD3, DAPK1, DBH, DDB1, DDOST, DDX49, DIPK1A, DLGAP5, DOCK7, DPEP3, DROSHA, DSCAML1, DSE, DUOX2, DUOXA1, DUSP1, E2F3, E2F5, ECD, EEF2, EFHC1, EIF4A2, EIF4G1, ELF4, ELL3, ENTPD1, EPB41L2, EPHA6, ERBB3, ERCC6L, ERI1, ERMAP, ERN2, ERO1A, EVL, F7, FANCL, FBXO7, FBXW7, FEZ2, FGB, FOXP1, FOXQ1, FRMD6, FRS2, FST, FURIN, FUT2, FXR2, FZD7, G6PD, GABRA4, GABRP, GAMT, GDI1, GGH, GHR, GLI1, GLI2, GLI3, GP6, GPD1, GPR152, GPR153, GRIK2, GRK1, GRM3, GRM4, GSS, GTF3C2, H6PD, HCAR2, HCFC2, HEPACAM, HIF3A, HK2, HK3, HMGB1, HPS1, HSD17B7, HSP90AB1, HYAL1, IARS1, ICMT, IFNAR2, IGF1R, IGF2R, IGFN1, IL17RA, IL33R, IL4R, INPP5A, IQGAP1, IRF3, IRF5, ITFG1, ITGA2, ITLN1, ITSN1, JADE1, JPT2, JUP, KANSL1, KCNS2, KDM4E, KDM5A, KIF21A, KIF2C, KIF3A, KIRREL1, KLHL34, KMT2D, LARS1, LATS2, LEP, LMCD1, LMNA, LPXN, LRRC4C, LRRC8C, LZTS3, MAGEA9, MAGED1, MAMLD1, MAP3K11, MAP3K5, MAPK4, MAPKAP1, MBD6, MBNL1, MED12, MERTK, MLKL, MMP19, MMP7, MOCOS, MSH6, MTA2, MTMR3, MTOR, MVP, MYBL2, NBPF15, NCBP1, NCKAP1L, NEK11, NEK5, NIFK, NIM1K, NIPBL, NLRC3, NLRP3, NOBOX, NOX3, NPC1, NR0B1, NRBP2, NRG1, NRIP1, NRK, NTRK2, NUDT6, NUMA1, NUP54, NUP93, OGFOD1, OGT, OPRD1, OPRL1, OR2G6, OTC, PABPC1, PAK4, PARP4, PBX2, PCLO, PCSK7, PDHA1, PDK3, PGBD1, PHF2, PHLDA1, PIK3CA, PIK3CB, PIK3CG, PIK3R4, PKLR, PLEKHG3, PLK3, PNKD, PNPLA3, POLR2A, POLR3C, POLRMT, PPARG, PPIP5K2, PPP1CA, PPP1CC, PPP2R3A, PPT1, PRAG1, PREX2, PRMT5, PRPF6, PRPS1L1, PRSS2, PSMB5, PTPN14, PTPN2, PYGL, QKI, QRSL1, RAB3GAP1, RAD50, RAP1GDS1, RASGRP3, RASSF5, RBFOX2, RFXAP, RIPK4, RLBP1, RPF1, RPL3, RPS6KA1, RRM2, RRP12, RTN2, RUVBL2, SATB1, SERPINB2, SF3B1, SHANK3, SIK2, SIM2, SIPA1L1, SIRT2, SIRT6, SKAP2, SLAMF1, SLC15A1, SLC25A6, SLC32A1, SLC39A14, SLC5A1, SLC5A11, SLC6A13, SLFN12L, SLK, SMAD4, SMARCA2, SMARCD2, SMOX, SNAPC1, SNAPC4, SOAT1, SORBS2, SPAG7, SRRT, SRSF8, SSB, ST3GAL5, ST6GALNAC1, STAB1, STAT1, STIL, STK33, STX1B, SYN2, SYNE2, TACC3, TAOK2, TARS1, TBX21, TCF7, TDG, TEX2, THADA, TLE1, TLE3, TLK2, TLR5, TOP2A, TP53RK, TPR, TRAF1, TRAPPC13, TRERF1, TRIO, TRPA1, TTC3, TUBA1B, TUBA8, UBA1, USP1, USP16, USP2, VAV3, VPS45, VRK1, VSIG10, WARS2, WASHC5, WDFY4, WDR4, WNT1, WNT3, WWOX, XRN1, YBX1, YES1, ZBTB16, ZFX, ZMYND11, ZNF133, ZNF136, ZNF140, ZNF18, ZNF195, ZNF202, ZNF257, ZNF263, ZNF318, ZNF350, ZNF354A, ZNF385B, ZNF449, ZNF569, ZNF572, ZNF611, ZNF668, ZNF671, ZNF684, ZNF83, ZNF831, ZXDC

Column: supplementary_table_5_bbaf078.xlsx-indirect_targets-Indirect_targets
Genes (300): ABL2, AK2, AKR1A1, ALDH1A3, AMHR2, ANP32E, ANXA9, APCS, AQP9, ARF6, ARFRP1, ARL1, ARL17A, ARRDC5, ASPHD1, ATP1B1, ATP1B4, ATP5IF1, ATP6AP1, AURKAIP1, BCL7C, BID, BMF, BRF2, BTG1, BUD31, C1QB, C3orf62, C5orf58, CALM2, CALY, CAMK2B, CANX, CAPSL, CASP8, CCL20, CD70, CDX2, CHRAC1, CIMAP1C, CLCF1, CLDN11, CLEC7A, CLIC3, CMTM7, COMMD7, COQ6, COX6C, COXFA4, CPSF4, CRHR1, CRIP2, CRKL, CTDSP1, CXADR, CYB561D1, DBI, DEFB4A, DGKE, DLX1, DLX2, DLX6, DMBT1, DMRT1, DR1, DRC8, DRD4, EDN1, EIF4E3, ELK4, EMP1, ESRRA, EVI2A, FADS1, FADS3, FBLIM1, FBXL4, FBXO28, FCN1, FFAR1, FJX1, FKBP4, FOXA3, FRAT2, FTL, FUS, FXYD2, G0S2, GABRG3, GATAD1, GEMIN2, GET3, GGPS1, GHSR, GLIPR1, GLP1R, GLTP, GNE, GP9, GPR101, GPR35, GPR78, GPRC5C, GPX7, GRN, GSTA3, GUK1, HIPK1, HLA-DMB, HLA-DQA2, HMGB2, HOXA5, HOXB5, HRAS, HSD11B2, ICAM1, IDI2, IFI27, IFNL3, IL18, IL2RA, IL2RG, ING3, IRF4, JMJD7-PLA2G4B, KCNE4, KCNK1, KCNMB2, KDM6A, KMT5C, KPNA7, KRAS, LSM6, LSM7, LSP1, MAFF, MAP2K3, MAP2K4, MC4R, MNAT1, MPI, MPV17, MPZL2, MRGPRX1, MS4A2, MSMO1, MXI1, MYC, MZB1, NANOG, NCBP2, NCBP2AS2, NEK7, NFYB, NICN1, NME9, NOX1, NPRL2, NPSR1, NR0B2, NUAK2, NUCKS1, OAZ2, OLIG3, OR10Z1, ORM1, ORMDL2, ORMDL3, OSM, P2RY11, P2RY6, PCNA, PDCD10, PDCD1LG2, PDE6A, PDGFC, PDXP, PFDN2, PGRMC1, PHGDH, PHYH, PIAS2, PILRB, PMF1, PMM2, PMVK, POLE3, PPIB, PPP2CA, PPP3R1, PRAF2, PRKACB, PRKRA, PRSS8, PSAP, PSEN1, PSMB1, PSMB10, PSMB9, PSME1, PTMS, PTPN5, RAI2, RALA, RASGEF1B, RBM8A, RBP1, RCOR3, RETREG3, RGS8, RHOA, RNASEL, RNF145, RPL10L, RPL11, RPL13A, RPL15, RPL19, RPL23, RPL23A, RPL26L1, RPL37, RPL37A, RPL7, RPL8, RPS15A, RPS2, RPS3, RPS6KA5, RPS9, RSL24D1, RSU1, RUNX2, S100A12, S100A2, S100B, SAP18, SAP30, SET, SFTPD, SH3BGRL2, SHC1, SIRPB2, SIT1, SLC25A1, SLC29A1, SLC47A1, SLIRP, SMAD7, SNRPA1, SNRPD1, SNU13, SOD1, SOD2, SP2, SPAAR, SPIC, SPR, SRGN, SS18L1, STK16, STK3, STMN1, SYPL2, TAAR1, TADA1, TASP1, TCEAL3, TCF12, TCN2, TFAP4, TGIF2LY, TK1, TLR7, TNFRSF10B, TNFRSF12A, TNFRSF17, TNFRSF19, TNP1, TPM3, TPM4, TRIM29, TSN, TSPAN14, TSSK3, TWIST1, UBC, UBL5, UCN2, VDAC2, VEGFB, VEGFD, VTI1A, WDR37, WIPF2, ZFP2, ZMAT3, ZNF367, ZNF385A, ZNF80
